Paper: PMC10885492
Gene lists read by software from the paper's tables and supplementary files (Rummagene). Names were converted to human gene symbols, whatever the organism studied; row order is not kept.

Column: 13578_2024_1203_MOESM1_ESM.docx-1-Gene
Genes (10): DNAJB9, ERO1B, SLC5A1, EDEM1, SYVN1, GAPDH, ERO1A, HSPA5, ERN1, XBP1
